Paper: PMC7131892 (part 149 of 222)
Gene lists read by software from the paper's tables and supplementary files (Rummagene). Names were converted to human gene symbols, whatever the organism studied; row order is not kept.

Column: NIHMS1554664-supplement-Sup_DataSet_4.xlsx-GO_MS_FB-Unnamed_127
Genes (56): ABR, ADRB2, AGMO, ATP6V1G3, ATXN1, BATF, BCL2L10, BLOC1S2, BMP4, CDK5, CSNK1A1, DCTN1, DOCK7, DVL1, EAF2, EXOC8, FN1, FOXL2, GRIK2, H4C16, HAMP, HAND2, HOXA7, HSPD1, IGHMBP2, IL6, ITSN2, KCND3, KCNJ16, LAMP1, LNPEP, MAP3K12, MTDH, NOS1AP, NT5C3A, PLA2G2F, POLG2, PRMT2, PSMF1, PTPN6, RHNO1, SESN2, SGMS1, SLC16A1, SLC36A2, SRC, SRSF7, STRC, TEX101, TRIM29, TSHR, TSPYL5, UBE2S, VASP, VAV1, ZNF451

Column: NIHMS1554664-supplement-Sup_DataSet_4.xlsx-GO_MS_FB-Unnamed_128
Genes (54): ADGRE3, AEN, APOA2, BARD1, BBS7, BMAL1, BMP4, BRAF, CD247, CD46, CHP1, CYP26C1, DAB2, E2F4, ENPP2, FBXL4, GIT1, GPR32, GRK7, HACL1, HINFP, HOXC11, IFT70B, INPPL1, KCNC2, KIF17, KPNB1, MACF1, NAA15, NBR1, NFIB, NTRK3, OPRM1, PAX8, PDE1B, PDE4D, PLEK, PPP3R1, PRKCG, S100A10, SAFB, SCN1B, SLC24A2, SLC35B4, SLC7A7, SLC9C1, SMURF1, SNCA, STXBP5, TIA1, TMED10, TOB2, TRAPPC10, ZEB1

Column: NIHMS1554664-supplement-Sup_DataSet_4.xlsx-GO_MS_FB-Unnamed_129
Genes (54): ANK2, ANKRD1, AQP1, BCL10, CAPZA1, CD1D, CDH16, CLN3, CNN3, COX8C, CXCL13, DIAPH1, DYNC1H1, EGF, GAS2L1, GRM6, GTF2A1, HACD2, HBA2, KCNK7, KCNMA1, LPAR1, MCOLN2, MTOR, MYLK3, NEK11, NUP155, NUP62, NUP85, PAQR6, PARP9, PFKFB2, PFN1, PIK3CG, PIN1, PLA2G4D, POU4F2, PPARG, RAD51B, RAD9A, RALGDS, RNF130, RYR3, SDC4, SEPTIN4, SFPQ, SLC2A1, SYK, SYT9, TSC1, TUBB2B, VASP, VHL, VIL1

Column: NIHMS1554664-supplement-Sup_DataSet_4.xlsx-GO_MS_FB-Unnamed_130
Genes (53): ALKBH2, APBB1, ARL2, BMPR2, CAV1, CBFA2T3, CEBPG, CENPF, COXFA4, EFR3A, ETS1, FCER1G, FCGR2A, FOXH1, FXYD1, FZD4, GNA13, GPX3, GZF1, HIP1, HTT, IL1B, ITGB2, IVNS1ABP, KCNH6, KCNS2, LGALS3, LRRK2, MAPKAPK3, MMP14, MTA1, MTOR, MUS81, MYO1A, NUP54, PDE4D, PDPK1, PIK3R1, PIP4P2, PLCG1, PPP1R9B, PRICKLE1, RECQL5, RGS2, RXRA, SACM1L, SKP1, SLC37A4, SMAD5, SPTBN4, STOML2, TAF1D, THRB

Column: NIHMS1554664-supplement-Sup_DataSet_4.xlsx-GO_MS_FB-Unnamed_131
Genes (52): ADSL, ARHGEF15, B2M, BATF, C1QC, CACNA1D, CCN2, CCT6A, CCT8, CHEK2, CHRNB2, CNIH2, COL1A1, CYP2B6, ECE1, F11R, FLOT2, FLRT3, GALNT1, HAUS3, HEY2, HEYL, HOXA3, HRH2, IFT70A, ILK, KCNE3, LDLR, MVB12B, NCAPG, NCOR2, NEK4, NOD2, NT5C, PDGFRB, PLK3, POU4F2, PPP3CA, PRKAA1, RPL23, S100A8, SHC1, SLC2A10, SNAI1, SRSF11, SYT3, TAF10, TEK, THBS1, TMTC3, TRIM23, YWHAH

Column: NIHMS1554664-supplement-Sup_DataSet_4.xlsx-GO_MS_FB-Unnamed_132
Genes (52): ACVR1, ANAPC15, APOE, ARID5A, ARRB2, ATR, CEP43, CLTB, CREB1, CYP2F1, EEF1A1, FCER1G, FGFR4, FLNC, GOLGA7, GPCPD1, GRIN2B, HSF1, HSPD1, HTR3A, IGF2R, INPP5K, KCNA3, KCNJ6, KLF4, KNG1, LPO, MED28, OVOL2, PCYT1A, PML, PRICKLE1, PRKAR1A, RRAGC, RUNX1, SFRP4, SLC9A8, SMAD3, SNAP25, SNRPD2, SORBS3, SOX4, SPG7, SPIRE2, SPTBN5, SSBP3, STC2, STX3, TADA1, UBE3A, UBXN2B, UVSSA

Column: NIHMS1554664-supplement-Sup_DataSet_4.xlsx-GO_MS_FB-Unnamed_133
Genes (49): ABR, AQP2, BMP4, CACNG2, CDKN2A, CEP164, CH25H, CREB3L1, CTNNB1, DET1, DLGAP5, ENPP2, FGF12, JAK1, KCNA2, KCNJ15, MED21, MYL12B, MYO1B, NFKBIZ, NRBP1, NUP58, OPA1, PBX3, PDXP, PGRMC2, PHF2, PIK3C2B, PRPF3, PTK2B, RAB6C, RAD51D, RANGRF, RNF7, RPTOR, SEC24C, SELENOK, SFN, SGPP2, SNX9, SPP1, SPPL3, SRC, SYMPK, SYT4, TCF15, TSPAN13, TWF2, ZBTB7B

Column: NIHMS1554664-supplement-Sup_DataSet_4.xlsx-GO_MS_FB-Unnamed_134
Genes (51): A1CF, AIRE, APP, ATP5MF, BEST1, C1D, CAT, CBLB, CD3D, CDS1, CLDN16, CREBRF, CSNK2A3, CYP2A13, CYP2R1, DSG1, FCRL3, FURIN, FZD2, GCK, GNAI2, GRHL3, HNRNPU, IFT54, KCNJ10, KL, LATS1, MCIDAS, MDK, MUC4, MYH3, MYO5A, MYO5C, PIDD1, PKD2, PML, POLR1E, PRKAG3, PTBP2, PTK2, RBPJ, RNF207, SEMA7A, SGPP1, SHANK3, SLC30A2, SNRPB, SPTA1, VASP, WDR35, WNK4

Column: NIHMS1554664-supplement-Sup_DataSet_4.xlsx-GO_MS_FB-Unnamed_135
Genes (50): AKT1, ANTXR1, ARHGEF3, ATP5PO, CD1D, CTNNB1, CXCL12, CXCR5, CYP2A7, DCTN1, DSC1, EIF2B5, FGF6, GCM1, GFAP, GNAI2, HJV, IKZF3, IMPA1, INS, ITGB1BP1, KCNB1, KCNG2, KDM4D, KLHL18, LEF1, MCFD2, MED30, NCOA6, NUP214, OVOL2, PASK, PLB1, PMAIP1, PRDX6, PTPN11, PTPRB, RBM14, RPL5, RUNX1, SAV1, SIX1, SLC29A3, STAT3, TMOD2, TNFAIP1, TNNC1, UBP1, WDR35, WRAP53

Column: NIHMS1554664-supplement-Sup_DataSet_4.xlsx-GO_MS_FB-Unnamed_136
Genes (48): ABITRAM, AKT1, ALKBH6, APP, CD1B, CD36, CEP63, CHRM2, DNAH7, DYNLT2B, E2F6, FBXO4, FOXF2, GPER1, HAUS5, HAX1, HSD17B4, INO80, JAZF1, KCNE2, KLHL24, KRT14, LIF, MAP4K2, MYO10, NPNT, NUP62, PIK3C2G, PKNOX1, PLAU, POMC, PPIF, PRKCD, PSME3, PTPN12, RAC3, RHOBTB3, SEM1, SHC1, SLAIN2, SLC30A3, SLC9A4, STK25, SYF2, TAL1, TCF15, TIMELESS, UVRAG

Column: NIHMS1554664-supplement-Sup_DataSet_4.xlsx-GO_MS_FB-Unnamed_137
Genes (47): AIRE, ATP5MGL, CD1E, CD63, CDCA3, CDH2, CHMP1B, CMTM3, CNOT10, CRYAB, DCUN1D3, DIPK2A, DNAAF4, DYNC2I2, FYRD1, GALNT2, GCG, GTF2B, HCRT, IL3, IL6R, IRS1, KCNE1, KCNJ4, KRT17, LRP1, MED7, NDFIP1, NLRP12, NPAS2, NTRK1, PALLD, PDGFRA, PIK3R1, PLS1, PPP1R8, PRKD3, RERE, RGS9, SBDS, SGMS2, SMO, STYXL1, TACR1, TRMT9B, TSHR, VCAM1

Column: NIHMS1554664-supplement-Sup_DataSet_4.xlsx-GO_MS_FB-Unnamed_138
Genes (48): AAK1, ANKRD13B, ATP6V0D1, ATP6V1E2, BCL10, CCR5, CHEK2, CMTM2, COPG1, CPSF3, CPT1C, CSRP3, CYP2A6, DNAL1, DYNLL2, FANCL, FZD5, GALNT13, GH1, HOXB9, HSPA8, KLB, LRRC38, MCC, MFHAS1, NAB1, NKX3-1, P2RX1, P2RY12, PDE11A, PODXL, PTK2B, RAB35, RNF180, RPAIN, RPL11, SAXO1, SCO1, SDC4, SIX1, SLC9A9, STAT1, SYTL3, THADA, TMBIM1, USP16, XRCC2, ZBTB7B

Column: NIHMS1554664-supplement-Sup_DataSet_4.xlsx-GO_MS_FB-Unnamed_139
Genes (45): ADRA1A, AJUBA, AP2A2, ARRB2, B4GALNT1, BBS7, BIRC6, BLM, CCN1, CCT8, CHRNA5, CKAP4, CNOT9, CXCL16, DYNC2I1, EGLN2, ENPP6, FOXH1, HSPBP1, ID2, IFI16, KCNIP1, KCNT2, MARK1, NEDD9, PHB1, PLD2, PLEKHG5, PLS1, PTBP3, RIOX2, RPS27L, SERPING1, SFR1, SLC6A4, SMO, STX16, SUMO1, TAGAP, TOR1AIP1, TRPV4, UMOD, VPS11, VPS16, XPO7

Column: NIHMS1554664-supplement-Sup_DataSet_4.xlsx-GO_MS_FB-Unnamed_140
Genes (44): AGT, AHNAK, ARK2C, ARPC3, ASIC2, BMAL1, CEBPB, COP1, COPB2, CORO1B, DCAF4, DGKQ, EPAS1, EPHX2, FABP5, FBXO5, FRS2, GRIN3B, HOXD11, IKZF3, KCNA4, KCNJ9, KLF2, LAPTM5, LEF1, MUC1, NLGN1, OR51E2, P2RY1, PAK1, PARP1, PGA3, PINK1, PLPPR3, PTK2B, RAC1, SKI, SUMO1, TNNI3, TNNI3K, TRIM13, TRIM28, VCAM1, ZC3H12A

Column: NIHMS1554664-supplement-Sup_DataSet_4.xlsx-GO_MS_FB-Unnamed_141
Genes (45): AKT3, ALDH7A1, APOA2, ARHGAP35, ARNT2, ASIC5, CCL2, CD226, CFL1, CNN1, CRTC3, DENND2B, DGKB, EDEM1, EFNB2, ERCC6, FRMPD2, GMEB1, HOXD13, HPCA, HUS1B, ITGAM, KCNJ14, KMT2D, LIF, MYL2, NPPB, OPRD1, PIK3R1, RBM25, RNF19B, RNF8, S100A8, S100A9, SLC18A3, SLC9B2, SLC9C2, SMPDL3B, SNCA, SUMO1, THOC6, TICAM2, TLR2, TMEM79, TNFRSF11A

Column: NIHMS1554664-supplement-Sup_DataSet_4.xlsx-GO_MS_FB-Unnamed_142
Genes (44): ACTN4, ALCAM, BLM, BTBD8, CACNG1, CAMK2D, CCAR2, CCND3, CCT6A, CDK18, CDKN1B, CHMP4A, CTNNB1, EFNA3, FBP2, GPSM2, GPX1, GRB7, GYG1, HADHB, KCNK4, LIPC, LMX1A, LRRC52, MYOCD, NUP210, PRCP, PRKCB, RAPH1, RARG, RGS2, RGS4, RNF138, RPL23, RRP1B, S100A12, SCPEP1, SHH, SLC26A5, SMNDC1, SMO, THY1, TRIM62, TWSG1

Column: NIHMS1554664-supplement-Sup_DataSet_4.xlsx-GO_MS_FB-Unnamed_143
Genes (43): ADAM10, ADORA1, ARPC1B, BCAS3, CHRNB1, CIT, COL12A1, CRYAA, CYP2C8, DAG1, DLL4, EME2, FASLG, FBXO2, G6PC1, HOXD3, HSPD1, KAT5, KCNB2, KCNF1, KCTD6, KIF20A, MFHAS1, MFSD8, MYO6, NEK2, P2RY6, PLCL2, PMF1, PRKDC, RAN, REL, SEPTIN7, SFRP2, SGSM1, SMPD1, SYK, TNNI3K, UBAC2, VASP, VAV1, WBP4, YWHAE

Column: NIHMS1554664-supplement-Sup_DataSet_4.xlsx-GO_MS_FB-Unnamed_144
Genes (43): ACER1, AJUBA, AKAP13, AP2A1, APC, AQP4, BRAF, CIZ1, CSPG4, CUZD1, DNAI1, EIF5A, FBXO6, FGF5, FLRT3, GTF2H5, HOXD9, IL17RC, ILKAP, INSR, KCNJ3, LRRC55, LSS, MAML1, MAP1S, NCKAP1L, NEDD9, NEUROD1, PLK2, RANGRF, RELA, RGS4, RHBDD1, RPS6KA1, SLC8A2, TARDBP, TBC1D16, TFDP1, THBS4, TLR3, TP53, TRPM2, TSC1

Column: NIHMS1554664-supplement-Sup_DataSet_4.xlsx-GO_MS_FB-Unnamed_145
Genes (42): APP, ARL6IP5, ATP1A1, CALD1, CCN2, CCNG1, CD8B, CLEC4D, CXCL1, DAG1, DAGLB, DBH, DEGS2, DNAJC13, ECE1, FAM89B, FBXO5, FGF2, FSHR, GATA5, HIKESHI, HOXD10, IGF2R, KCNH8, KLF15, KLHL12, LSP1, MAP2K6, MDM4, MYLK4, NPAS4, NXT1, PRDM16, PSPC1, PTPRE, RILP, RRAS, SPPL3, SRSF2, STK11, UBQLN1, VPS11

Column: NIHMS1554664-supplement-Sup_DataSet_4.xlsx-GO_MS_FB-Unnamed_146
Genes (41): ADORA1, AGAP2, ANXA7, ASGR2, BCL10, CASQ2, CCR1, E2F8, FBXO4, FGF1, FLRT1, GPR32, HADH, HEYL, INPP5K, ITPR2, KCNA2, KCNQ3, KHDRBS1, LAMA5, MFSD2A, MIOS, MOBP, PHACTR1, PROP1, RCVRN, SGK1, SLC12A4, SLC19A1, SLC8A2, SNCA, SRRM1, STAT6, TLR1, TNNT3, TRH, TTBK1, UBE3D, WASF2, ZNF653, ZNF830

Column: NIHMS1554664-supplement-Sup_DataSet_4.xlsx-GO_MS_FB-Unnamed_147
Genes (42): AGAP3, AIMP1, ASCL3, CAP2, CCN1, CD3D, CNOT7, CNR1, CREG1, DAD1, EGF, EGFR, FABP5, FBXO30, FCER1G, FGD6, GIPC1, GMEB1, HCN1, HHEX, ITGAV, KCNJ12, MTERF4, NHERF1, NR3C1, NUP214, OS9, PAQR8, PITX2, PKD2, PLA2G4F, PREX1, PTPRA, RASSF9, SFRP2, SLCO4C1, SYVN1, TLR6, TNNI2, TRAPPC11, TRIM28, TRPM6

Column: NIHMS1554664-supplement-Sup_DataSet_4.xlsx-GO_MS_FB-Unnamed_148
Genes (42): AXL, C1QC, CD34, CHRNA9, COL10A1, CPT1C, CSNK1A1, CTSB, DEAF1, E2F4, EDN3, HAND2, HDGF, HIP1R, HNRNPA2B1, IPO8, KCNK12, KCNK5, LPIN3, MAP2K2, MDM2, MYSM1, NEK6, NKD2, PIK3C2G, PLPP3, PRKCSH, RARA, SCRIB, SGK1, SREBF2, SYK, TADA3, TLK2, TNFAIP3, TRPM6, VAMP1, WASF1, WFS1, XCL1, XPO6, ZIC1

Column: NIHMS1554664-supplement-Sup_DataSet_4.xlsx-GO_MS_FB-Unnamed_149
Genes (42): AKAP13, AP1G2, ARFGEF2, BMAL1, BSPRY, CAP1, CCN2, CCT2, CREBRF, CYP7B1, DCAF1, ETFBKMT, GLIPR1, GRSF1, HNRNPU, KCND2, KCNV1, NEK9, NFKBID, NHLH2, NPR1, PEX19, PLK2, PPP1R3D, PRKDC, PSKH2, PTPN12, RAB22A, RET, RNF146, RUNX1, SERPINE2, SLC29A2, SMC4, SMU1, SPATA13, SRF, STIM2, TRIM28, VWC2L, XCL2, ZNF281

Column: NIHMS1554664-supplement-Sup_DataSet_4.xlsx-GO_MS_FB-Unnamed_150
Genes (41): ACTR8, BBS2, CAMK1, CASQ2, CDC42EP1, CNIH2, CTNNA3, DIAPH1, DNAH8, DNAJB2, ECD, FBXL5, FKBP1B, GREM1, IFNA5, ITGB4, KCNH7, LY6D, MSX1, MYO1D, NOS3, PBXIP1, PDE6A, PEX5, PGLYRP3, PIK3R1, PLEKHF1, PPARGC1A, PTK2B, RANBP2, RARA, RARG, RASGRP4, SEMA5A, SEMA6C, SLC15A4, TACR3, TAF7, TBX20, TNIP1, VAMP2

Column: NIHMS1554664-supplement-Sup_DataSet_4.xlsx-GO_MS_FB-Unnamed_151
Genes (41): ANPEP, BDP1, CRHR1, ECT2, FADD, GATA2, GPR84, GRK4, HEYL, IFNA16, IL10, ING1, INPP5K, ITGAM, KAT5, KDM6B, LOX, MAP3K11, MTMR6, MUC20, NF2, P2RX3, PIK3CA, PTPN22, RAB13, RAC2, RAD21, RBPJ, RNF149, SLC24A3, TNS4, TPTE2, TRAF6, TSC1, TTBK1, UBASH3A, UBE2B, VASP, VMA12, WDR35, ZC3H13

Column: NIHMS1554664-supplement-Sup_DataSet_4.xlsx-GO_MS_FB-Unnamed_152
Genes (41): ACVR2A, CCT3, CDKN2A, CHRM3, CHRNA7, DAB2IP, DPYSL3, ESRRA, FCN2, FLNC, FYRD1, GNAI2, GPR37, IFNK, IL12A, ITGB1BP1, KCNC2, KCNJ10, KCNQ5, MDFIC, MKKS, MTSS2, NASP, NCAPG2, NET1, OTX2, PDCD6, PITX2, PTK2B, RHOF, RHOH, S100A8, SHTN1, SLC27A2, SRSF6, STARD13, TMEM109, TRIM32, TRIP10, VPS39, ZFPM1

Column: NIHMS1554664-supplement-Sup_DataSet_4.xlsx-GO_MS_FB-Unnamed_153
Genes (40): ADRA1A, ALX1, ANGPT1, ARHGAP22, BFSP1, CALCA, CCR7, CD3G, DBN1, DENND4A, EFNA3, ERBB4, FBXW2, FGF7, FKBP1B, FSHR, GRIN1, HAND2, HNRNPA1, KCNIP4, KRAS, LGALS9, MTDH, MYH8, MYO18B, NEK4, NETO1, NR1D2, NTRK2, PARVB, PYHIN1, RNF144B, RPS3, SLC27A2, SNRNP27, SOHLH1, STAT3, TAF1L, UBXN6, WASF3

Column: NIHMS1554664-supplement-Sup_DataSet_4.xlsx-GO_MS_FB-Unnamed_154
Genes (40): ADRA2A, AJUBA, AREL1, ATG14, ATP4B, CCNB1, CDKN2A, CIT, EDN2, ETFA, EVL, FCRL3, FLCN, FOXP1, HCLS1, HPCA, IL1A, IL7R, IQGAP1, KCNA1, KCNIP2, KCNJ4, KCTD13, LYST, MDM2, MED16, MPHOSPH10, MYBPC3, MYH8, NTMT1, P2RY12, PDE6B, PLA2G1B, RILP, SCRIB, SDCBP, SENP2, SLC9A4, SPIC, TBX20

Column: NIHMS1554664-supplement-Sup_DataSet_4.xlsx-GO_MS_FB-Unnamed_155
Genes (39): ACKR3, ACTR3, AGT, AHNAK, CAMK2G, CANX, CYP1A1, DPP4, GPR183, GTF2H2C, HEATR3, HNF1A, HP1BP3, IFNL1, IL12A, IMPA1, ITGAX, KCNK18, KCNV2, KIDINS220, KLHL29, LRRC14, MYH10, NECTIN2, NPY, NR2F1, PKN1, PRKCD, PTPN6, RNF144A, RNF152, SAP30L, SCRIB, SORL1, TEK, TRH, WDR81, ZEB1, ZNF143

Column: NIHMS1554664-supplement-Sup_DataSet_4.xlsx-GO_MS_FB-Unnamed_156
Genes (39): ACTN4, ANKRD1, CCT8, CDK2, CLDN7, CNOT12, CNTN4, DAB2, DHX9, DSC3, DUSP26, GPR183, GRIN2A, GTF2F1, HEY2, IMPA2, ITGAM, KBTBD7, KCNG4, KCNJ11, KCNJ5, MACF1, MBOAT1, MPRIP, NAA15, NFIL3, OPRM1, PARVA, PBX1, PGLYRP2, RAMP3, RDX, SMCR8, SPACA3, SPTBN1, STAT6, TRAF2, VASN, ZNF366

Column: NIHMS1554664-supplement-Sup_DataSet_4.xlsx-GO_MS_FB-Unnamed_157
Genes (40): ACVR1C, ADRA1A, ANXA2, ARPC1B, ATRAID, BCL2L11, CABP1, CHMP3, CLIC5, COMMD7, CTNND1, DIABLO, GFI1, GNAI1, GTF2A1, HNF1A, ITPR2, KCNAB1, KCNMB2, LOXL3, MYBPH, NSG1, PAK1, PCDH8, PIK3R5, PLA2G1B, POU3F1, PTPN22, RIC8A, RNF170, SLIT2, SMAD3, SNRPD2, SOCS5, SPTLC3, SRSF1, TERT, TMC6, UCN3, VIL1

Column: NIHMS1554664-supplement-Sup_DataSet_4.xlsx-GO_MS_FB-Unnamed_158
Genes (40): AKIRIN2, ATM, BARD1, BIRC6, CADM1, CDC42EP4, CDKN1A, EPHA5, EPHX2, ERBB2, GRM6, IFNLR1, KCNJ2, LMNA, LONRF1, LPIN1, MKLN1, MYO18B, NSD1, P2RY12, PAK4, PBX3, PHACTR4, PHOSPHO1, PLA2G4F, PTGER4, RAB40B, RFTN2, RNF6, S1PR1, SLC9A8, SOX17, SPRY2, SYMPK, TACR1, TAF7, TBX6, TRIM25, WDR33, WWOX

Column: NIHMS1554664-supplement-Sup_DataSet_4.xlsx-GO_MS_FB-Unnamed_159
Genes (40): ACP2, ACTR3B, ACVR1B, ADORA2A, AKAP12, BBS7, BCL9L, CALR, CCDC88A, CCT8L2, FOXO1, GAD1, GBP2, HMGA2, IFNB1, KCNK9, NODAL, NPPB, PARD3B, PDE4D, PDXP, PEX2, PGLYRP4, PIK3R1, PLCG1, PLPP2, PRKCB, PTGER4, RAC1, RBPJ, RIOK1, RNASE3, RPH3AL, SHISA7, SLC51B, SNRPB, SPHK1, TRIM6, TRPM2, TXN

Column: NIHMS1554664-supplement-Sup_DataSet_4.xlsx-GO_MS_FB-Unnamed_160
Genes (40): AP3M1, CAP1, CCM2, CDC42EP1, CEBPB, CLDN4, CNGA1, DOK2, EGF, EIF4E, FOXE3, FOXI1, GRK4, HEY2, KCNAB3, KIF1C, LATS2, LPCAT4, MICAL2, MMP14, NAB2, NCBP1, NME2, NT5E, NUP35, PDGFRB, PDZRN3, PHF13, PIK3CD, PLEK, PTPN11, S100A9, SCPEP1, SEMG1, SLC2A5, SNRPB2, SPNS1, SUGT1, VAV1, VWC2

Column: NIHMS1554664-supplement-Sup_DataSet_4.xlsx-GO_MS_FB-Unnamed_161
Genes (40): AHNAK, AJAP1, AKT1, ALMS1, ANP32B, BAIAP2L2, BCR, C3AR1, CCR9, CD53, CNGB3, CSNK1G3, DACT1, DOCK7, EMX1, GLB1, HNRNPR, HNRNPU, IL10, IRF2, KCNU1, KIF1A, MSX1, NFIB, NRIP1, PLAAT3, PRICKLE1, RNF2, RPL27, SHISA6, SMPD2, SPIRE1, STC2, STK35, TBX2, TEAD1, TRAT1, TWF2, XDH, YWHAB

Column: NIHMS1554664-supplement-Sup_DataSet_4.xlsx-GO_MS_FB-Unnamed_162
Genes (40): ACTN4, BRK1, CCT3, CD3D, CDC20, CHRNG, CRBN, DOCK4, FCGR2A, GAA, GM2A, KCNJ8, KCNS3, KLF4, MNDA, MYBPC3, NTPCR, OPRL1, PARK7, PCDH8, PI4KB, PLEKHG7, PPFIA1, RALY, RANBP6, RBBP6, RNF166, SART1, SCG2, SHC3, SHMT1, SLC12A8, SSTR2, STAT3, TCEA1, TMTC3, TRIP12, TSC1, UHMK1, WNK4

Column: NIHMS1554664-supplement-Sup_DataSet_4.xlsx-GO_MS_FB-Unnamed_163
Genes (40): ACER2, AP2A1, AQP1, ASCL4, BTRC, C3AR1, CAMK4, CAPZA1, CARD11, CCL11, CEBPG, CTDSPL2, DEGS1, FGF12, HIP1R, HOOK1, IFI16, ITGB3, KIF5B, MYC, NFKBID, PAQR7, PINK1, PIP5K1A, PML, POPDC2, PRKCG, PYHIN1, RILPL1, RNASEH2B, SAA4, SCAF1, SLC25A23, SMPD4, STMN1, TMOD2, TNS4, TRIM24, ZEB2, ZNF683

Column: NIHMS1554664-supplement-Sup_DataSet_4.xlsx-GO_MS_FB-Unnamed_164
Genes (38): AGTR1, AIM2, AKAP12, APOE, BAG5, BARD1, CYP7B1, DCLK3, DET1, ENPP1, ENPP2, FAM20C, FFAR1, FGFR4, FHOD3, GBA1, GNAI2, GPD1L, GRIN3A, GSX1, GTF2F2, HPSE, ITGB4, KCNMB3, MAP2K2, NCAM1, NEK2, NMT1, NSRP1, PIK3CA, PLEKHG4, RGS4, RNF11, RXRA, SF1, SYT2, TFAP2A, TRIM11

Column: NIHMS1554664-supplement-Sup_DataSet_4.xlsx-GO_MS_FB-Unnamed_165
Genes (38): APTX, ARL8A, ARPC1B, AVIL, CAP1, CCR7, CCT2, CD247, CD28, CTLA4, CTSF, DGKQ, DTX3L, DYRK2, FLOT2, FURIN, GCM1, HTR1A, KAT6B, KCNG3, METTL16, NPY, NSL1, NUP54, POU4F2, PPARA, S100A9, SCAND1, SKOR1, SLC22A6, SNX4, SP7, SRSF1, STK32B, STMN1, TBC1D9B, VEGFB, WWP1

Column: NIHMS1554664-supplement-Sup_DataSet_4.xlsx-GO_MS_FB-Unnamed_166
Genes (37): ABI1, APOA1, ASXL1, CAMTA1, CD3E, CENPF, CNKSR3, CTDSPL2, CYP4V2, DCTN4, DPYSL4, DYNC1LI1, FOXF2, HCLS1, HSPA2, INF2, KCNC3, KLHL24, LSM8, MICAL1, NETO2, NKD1, OSTN, PEDS1-UBE2V1, PKMYT1, PPP3CA, PYHIN1, RAMP3, RNF152, SKI, STK39, TMEM86B, TNFRSF10D, TRIM44, TRPM4, TRRAP, ZC3H12A

Column: NIHMS1554664-supplement-Sup_DataSet_4.xlsx-GO_MS_FB-Unnamed_167
Genes (38): AKT1, ANGPT1, ATP13A4, BMPR2, CLCN2, DPP7, EIF2AK4, ESRRG, FHOD1, FUT7, GFRA1, HDAC3, IFI16, ITPR2, KCNK3, KPTN, LMX1B, MPRIP, NDFIP1, NHLH1, OLFM1, PAXBP1, PIK3R1, PLA1A, PLCB2, PPIB, PRICKLE1, PRKCD, RGL3, RNF114, SACM1L, SNRPN, STAG1, STAT5B, SULF1, TCF4, TH, TLR3

Column: NIHMS1554664-supplement-Sup_DataSet_4.xlsx-GO_MS_FB-Unnamed_168
Genes (37): AIM2, ANP32D, C1QTNF2, CAMSAP2, CD34, CEBPB, CGAS, CHUK, DENND1C, ENPP7, FUCA1, HIP1R, ID4, KCND3, KCNIP3, KIF14, KIF20B, KRAS, LLGL1, MED20, MYOD1, NFE2, PLK1, PPM1B, PRKCA, RANBP3L, RPL11, SNCA, STRN3, TFAP2A, TFDP1, TLR9, TMEM64, TRPV5, TTBK2, VILL, ZNF653

Column: NIHMS1554664-supplement-Sup_DataSet_4.xlsx-GO_MS_FB-Unnamed_169
Genes (38): ABAT, AQP1, ARHGAP45, ARNT2, AZIN2, BBS7, CCN2, CCND2, CCNT1, DBH, DUSP5, ENAH, F2RL3, FLNB, GCG, GCM1, GCSAM, IQGAP2, ITGA1, KAT5, KLHL31, LANCL2, LAT, LATS1, MAFB, PCOLCE2, PLA2G7, PLCL2, PTEN, RRAS2, SATB1, SMAD3, SNRPF, SRC, SYK, TAL1, TEP1, TERT

Column: NIHMS1554664-supplement-Sup_DataSet_4.xlsx-GO_MS_FB-Unnamed_170
Genes (38): ADORA2A, ARHGEF33, CASQ2, CLEC3B, COP1, DLG4, E2F4, EGFR, FRAS1, GRIN2A, HDAC11, ITGB1BP1, KANK2, KCNJ13, KCNJ2, KIF5A, LCK, LCP1, LEP, LRRD1, LSM7, MAP1B, MED1, NAA11, NUMB, PAM, PHB1, PLCE1, PRKACG, PRNP, RELA, RIPK3, RITA1, SHH, SHISA8, SLC36A4, TTPA, ZHX3

Column: NIHMS1554664-supplement-Sup_DataSet_4.xlsx-GO_MS_FB-Unnamed_171
Genes (38): ANO6, ANXA1, ARHGEF28, BTBD9, CTBP2, CXCL13, DBNL, DDRGK1, F13B, FLOT2, HECTD3, IFI16, ITGB1BP1, LSM4, MAPK13, MBL2, MC3R, MCHR1, NAIP, NUP58, ONECUT3, PAK4, PDE5A, PEX11B, PLPP5, RAB3GAP1, SENP5, SHISA9, SHROOM3, SLC30A5, SLC9C1, SOCS1, SPNS3, STAT5B, SULF1, SUN1, WDR81, ZC3H12A

Column: NIHMS1554664-supplement-Sup_DataSet_4.xlsx-GO_MS_FB-Unnamed_172
Genes (37): AAR2, ABITRAM, ANP32A, AP2A2, AUH, BAG4, CDK5, CHRNA10, CNTRL, DOK3, EDN3, FNIP1, GCH1, GRB2, HEYL, HOXB2, IL10RB, LEF1, MAP3K10, MED16, MELTF, MTSS2, MXD3, MYO1G, NCOA6, OAZ3, OXSR1, PLA2G6, PPA2, PRKCB, RTF1, TES, THADA, TIAM1, TMEM88, TRAF2, ZFP36L1

Column: NIHMS1554664-supplement-Sup_DataSet_4.xlsx-GO_MS_FB-Unnamed_173
Genes (36): AP3B1, AP3M1, ARHGEF38, CALR, CASP3, CLEC4D, COG7, CRACR2A, DRD1, DTL, EGF, ERMN, FBXL12, FLNB, IKZF1, KCNK15, KCNK7, KIF20B, LATS1, LYN, NEK6, PER2, PHKG2, PITX2, PLPPR1, PML, PPP3CA, RAX2, RORB, RUVBL1, STOM, SUMO1, SYK, TGFB3, THOC6, UNC5D

Column: NIHMS1554664-supplement-Sup_DataSet_4.xlsx-GO_MS_FB-Unnamed_174
Genes (37): ARHGEF25, BBS2, BIN1, CDKN2AIP, CRIPT, CRK, DEFA1, DHX38, DLC1, DYRK1A, EPO, FCER1G, GBGT1, GLIS1, GRIN3B, HMGB2, IL40, ITGB3, KCNH6, KHDRBS3, LMO7, MYH10, PDE6H, PRKN, PRSS57, PTPN11, RAF1, RAP1GAP2, SEC24B, SHROOM3, SNCA, SOX11, SURF4, UBR4, VPS4B, WRN, ZGLP1

Column: NIHMS1554664-supplement-Sup_DataSet_4.xlsx-GO_MS_FB-Unnamed_175
Genes (36): AKR1C1, ARPC5L, ASCL5, ATP6V0A2, BRAF, CACNG6, CRP, EFNA1, FBXL16, FUT7, GRIN2B, HAND2, IFNA2, INPP5E, ISL2, LCP1, LEF1, NKD2, NOD2, NPAS4, NPPA, NUP62, OPRL1, PACSIN3, PARK7, PGF, PLCZ1, PLS1, PRICKLE1, PRKAA1, PTPRJ, SNRPA1, TAF3, TGIF1, TP53, TRPC4

Column: NIHMS1554664-supplement-Sup_DataSet_4.xlsx-GO_MS_FB-Unnamed_176
Genes (36): AHSP, ARHGAP35, CD3D, CDK8, CEP57, CHRM3, CLU, DGKZ, DPP10, EIF4A3, GRIN2B, HRC, LAMTOR1, LBH, LGALS3, LGR5, MKKS, NCK1, NEK9, OPRD1, PLA2G4E, PLCB1, PLK2, PROP1, PSMC3, PTPRQ, RBM14, RNF6, SEC24B, SEMA4A, SPINK5, TBL1XR1, TBX20, TLN1, TMEM179B, TNS3

Column: NIHMS1554664-supplement-Sup_DataSet_4.xlsx-GO_MS_FB-Unnamed_177
Genes (35): AKT1, ANKFY1, BTRC, CCT2, DSTYK, DUSP6, FOSL1, GCGR, GTF2A1L, HEY1, KCNC4, KCNE3, LAMTOR1, LCK, MS4A3, MYO7A, NFKBID, OTUD3, PDX1, PINK1, PLA2G2A, PRICKLE1, PRTN3, RAC1, RNF112, SORBS3, SPART, SPIRE1, SPTBN4, TGFB3, THRA, TRPM4, VIP, ZHX2, ZRANB2

Column: NIHMS1554664-supplement-Sup_DataSet_4.xlsx-GO_MS_FB-Unnamed_178
Genes (34): ACTR3B, ALG10B, ARHGAP32, CAMK1D, CEBPA, CIB2, CLN3, CRTAP, CUL4A, CXCR5, DCLK1, DMTN, EDN2, GEMIN7, GNA12, HELLS, HERC2, ITPR1, KRT1, KRT71, LAMP1, MLXIP, MTMR6, PIP4K2A, PKDREJ, PLK1, PRMT7, PTK2B, RBM14, RDX, RGS2, SIGLEC15, TAF7, YWHAZ

Column: NIHMS1554664-supplement-Sup_DataSet_4.xlsx-GO_MS_FB-Unnamed_179
Genes (35): AKAP9, ANO6, ARPC5L, ASAH2, BLOC1S1, CHP2, CIITA, CSNK1G2, DEFA3, EGFR, ETV4, FADD, GCNT3, GTF2A1, IAPP, INPP1, KHDC4, KLHDC7B, KMO, LILRB2, NDUFC2, NTS, NUP43, PRKDC, PROS1, PSKH1, RERE, RNF139, SHC1, SMAD3, SPTBN5, SRC, SSH2, TPCN1, TPM1

Column: NIHMS1554664-supplement-Sup_DataSet_4.xlsx-GO_MS_FB-Unnamed_180
Genes (35): ACOXL, ACTR2, ADAM8, ADCK2, ADORA2A, CLN3, CTNNBL1, DNAAF4, FLNB, FOXC2, G6PC3, GTF2H5, HIPK4, IL6R, KCNA3, KCNQ4, KIF18A, LARS1, MUC17, NKD1, NKX3-1, NPM1, NSD1, PDE4B, PLA2G2E, RAMP2, SMAD3, SPN, TADA3, TEX14, TLK2, TLN1, TPM1, UBE2M, ZNF593

Column: NIHMS1554664-supplement-Sup_DataSet_4.xlsx-GO_MS_FB-Unnamed_181
Genes (34): AKR1C3, ANP32E, BCR, CCNB1, CCR5, CDKN2A, CGB1, CSN3, DBNL, DGKE, DIAPH1, DOCK4, GATA6, GHSR, IFNA1, IMPA2, KCNA2, LPCAT1, MUC3A, MYPN, NCAPH, PHB1, PKN3, PML, PRELP, PSMC3, RBM38, RGS4, RUVBL2, SDCBP, SOX11, STAT3, SWAP70, TRIM28

Column: NIHMS1554664-supplement-Sup_DataSet_4.xlsx-GO_MS_FB-Unnamed_182
Genes (33): ALAD, CDK7, CIB2, CXCL16, DLL4, EIF4A3, FBXO22, FMOD, GPHRA, HDAC3, HIF1AN, ITGAM, ITPRID2, KCNJ10, LGALS3, NHLH2, NT5C3B, NTRK1, PIP4P2, PKIG, POLR2D, PRPF38B, PRTN3, PTPRN2, RDX, SLC22A4, SPTBN4, SS18L1, TENT4B, TGFB1I1, TNFRSF18, UBE4B, VAV3

Column: NIHMS1554664-supplement-Sup_DataSet_4.xlsx-GO_MS_FB-Unnamed_183
Genes (33): ADRA2A, APBB1, BCL2, CAT, CD109, CNR1, CSRP3, DLL1, DRAXIN, DYNC1H1, EPHA2, ERMN, FADD, FIP1L1, FPR3, IRAK2, KCNG2, KIF23, LAMTOR5, LDB3, MUC1, NKD1, NMD3, PI4K2A, PLPP2, RAMP1, RBM17, RPS6KA4, SLC22A5, SOX12, TMOD3, TRAF3, WIPF2

Column: NIHMS1554664-supplement-Sup_DataSet_4.xlsx-GO_MS_FB-Unnamed_184
Genes (33): ACP4, AKR1B10, ARG1, ATP1B2, CAMK1, ENTPD4, FCER1G, FGA, FOXO1, GREB1L, GYPC, INPP5K, ITGA11, MAF, MAPKAPK2, P4HA1, PDS5A, PIK3AP1, PIK3R1, PLK4, PNP, POU3F1, PRKCB, PRPF38A, PTEN, SHROOM3, SLC9A4, SNUPN, SPIRE1, STAT3, UBE2D2, VCAM1, ZP3

Column: NIHMS1554664-supplement-Sup_DataSet_4.xlsx-GO_MS_FB-Unnamed_185
Genes (33): ADAM8, AKR1C4, ARRB2, CIT, CSRNP3, CYB5R1, ENPP1, FGB, FGF18, GPR15LG, GPSM2, HIKESHI, IL24, KCNE1, L3MBTL3, LGALS9, MGARP, NAB2, NMUR2, PARVG, PTPRF, ROCK2, RPLP1, RPS7, SIN3A, SRPK2, TNNI3, TRAF7, VAMP8, VANGL2, WDR36, WDTC1, WWOX

Column: NIHMS1554664-supplement-Sup_DataSet_4.xlsx-GO_MS_FB-Unnamed_186
Genes (33): ADAM10, ALX1, ANXA11, ATAD3B, BCL10, BCL9L, CASQ2, CCDC40, CNR2, CR1, EIF4E, ERN2, FGD4, HTR1B, KCNA5, LMX1A, MYO7A, NCKAP1L, NFKBID, OR56A1, PAQR3, PIAS3, PIK3CD, PRNP, PRUNE1, PSAP, RNF144A, SGMS1, SLC41A1, SYNCRIP, TOR1AIP2, TYSND1, UBE2V2

Column: NIHMS1554664-supplement-Sup_DataSet_4.xlsx-GO_MS_FB-Unnamed_187
Genes (33): ACTR2, APOD, APOE, BHLHA15, C3AR1, CCN1, CCNH, CDK1, COLQ, DIAPH3, DUSP10, EPHA2, EPHA7, FBXW9, GJA1, HNRNPA1, ITGB2, MAFB, MRTFB, NRG1, NUMA1, OBSL1, OR5T1, PKD2, POGLUT1, PRELID1, PTPN14, RBPJ, S100A9, SEPTIN7, SZT2, TRPC4, USP19

Column: NIHMS1554664-supplement-Sup_DataSet_4.xlsx-GO_MS_FB-Unnamed_188
Genes (33): AMIGO1, ARHGEF19, CDK4, CLTA, CREB3L2, DAB2, DCLK2, DHX9, EFNA1, EPO, FGF23, GEMIN6, IFNA7, ITGAV, LCAT, LMO4, PREX1, PRNP, PTPN7, RDX, S100A12, S100A14, SLC29A3, ST3GAL2, STAT3, SWSAP1, TAOK3, TGFBR2, TLNRD1, TMEM190, TPT1, TRIM21, TRRAP

Column: NIHMS1554664-supplement-Sup_DataSet_4.xlsx-GO_MS_FB-Unnamed_189
Genes (33): ARHGAP24, BCL10, CPN2, CRADD, DCLK3, DUSP11, FKBP1B, FNIP1, GLMP, HORMAD1, HRC, KIT, LPCAT1, MYD88, NBEAL2, NCOR2, PPIA, PROK2, SDC4, SEMA4F, SIX2, SLC39A11, SLC9A9, SOX1, SPTBN5, SRPK2, SRSF1, STARD10, TPM1, TRIM5, UHMK1, ZBTB49, ZWINT

Column: NIHMS1554664-supplement-Sup_DataSet_4.xlsx-GO_MS_FB-Unnamed_190
Genes (33): AGT, CCN1, CIT, DGKI, DPM3, EML2, GCOM1, HHEX, IFNA14, KCNIP1, KCNIP2, LONRF1, MACC1, MAP3K7, NACA, NCSTN, NFASC, NT5DC4, PARVG, PLA2G4B, PRTN3, PTK2, PYGO1, RELA, SARAF, SDR16C5, SSH2, TECPR1, TRA2B, TRPM4, UBE2G1, UCN, WNT9A

Column: NIHMS1554664-supplement-Sup_DataSet_4.xlsx-GO_MS_FB-Unnamed_191
Genes (31): AMHR2, ANTXR1, ASXL1, AZIN1, CALR, CAMKV, CRHR1, DEFA1, ETNK2, FBXO44, FCGR3B, FNBP1L, GIPC1, GIT2, IFNA17, KCNA4, LMO4, MMP1, MYO1F, NRG2, PHOSPHO2, PKIA, SIX6, SPTA1, TCF4, TNNI2, TRPM1, VASP, VILL, WDR33, ZIC1

Column: NIHMS1554664-supplement-Sup_DataSet_4.xlsx-GO_MS_FB-Unnamed_192
Genes (31): APBB2, ARID5A, BPTF, C1QB, CD47, CDK2, CDK4, CTDSP1, EDNRB, EGFLAM, FGF17, FMN2, GDF7, IFNA4, IFT172, IQGAP1, KCNJ14, KCNJ5, MAFF, MED10, MKKS, MYOM3, PIGR, PLRG1, PRPF4, PTPN22, RAD23A, RAMP2, RANBP2, ROBO1, SLC48A1

Column: NIHMS1554664-supplement-Sup_DataSet_4.xlsx-GO_MS_FB-Unnamed_193
Genes (31): ABL2, ACVR1B, APOA2, BGLAP, C1D, C1QA, CBLIF, CTDSPL, CXCR1, DYNC2LI1, GCH1, HDAC3, ID1, IL17RC, ING1, KCNK4, LONRF2, MKRN1, PBX1, PPIL1, PRKRA, RAC1, RHOB, RICTOR, SH3RF2, SRC, TGFB1I1, TNFSF11, TUBA1B, UBR3, VPS16

Column: NIHMS1554664-supplement-Sup_DataSet_4.xlsx-GO_MS_FB-Unnamed_194
Genes (32): ACTR2, ANGPT1, APLNR, ARMC5, BANP, BIN1, CAB39, CAV3, CEBPA, CGN, CHEK2, CXCL1, EEF1A1, ID4, IFI30, LMTK2, MUC13, MYBL1, NCOA3, NFASC, PHF2, PPARG, PTK2B, PTPRG, RNF122, RNF139, SFRP2, SPN, SYNJ1, TGS1, TMEFF2, TUBGCP3

Column: NIHMS1554664-supplement-Sup_DataSet_4.xlsx-GO_MS_FB-Unnamed_195
Genes (31): ADIPOR1, BUD13, CCR1, CCR7, CDH13, CEBPB, ELANE, ENOPH1, EXOC6, FABP5, FOXD2, HEATR3, JUP, KCNB2, KCNJ8, LRRC8A, MED6, NEK3, NRG1, PER2, PHKG1, PRKD1, PRKDC, SLIT2, SOX7, STAMBP, TBC1D32, TCN1, TFDP1, TLR10, TPM3

Column: NIHMS1554664-supplement-Sup_DataSet_4.xlsx-GO_MS_FB-Unnamed_196
Genes (32): ABCG1, AIMP1, AP5B1, ARNT2, ARPC5L, BRI3, CDK5, CRP, CRY2, EREG, ESPNL, GALR2, GLMP, GNA12, LEP, LYN, MAPKBP1, MNS1, NUP205, PRKN, PSPH, RAC1, RNF166, RPS2, SFRP2, SIRPA, SOCS5, TEAD1, TLR1, TMEM165, VHL, VIL1

Column: NIHMS1554664-supplement-Sup_DataSet_4.xlsx-GO_MS_FB-Unnamed_197
Genes (31): AKAP9, BBS7, BORCS8, BRDT, CCL21, CHRM3, CTDNEP1, CYCS, DDB2, DDX19B, DEFA1, FGFR4, GCSAM, HMGB2, HPCA, IL1B, KLHL3, MESP2, MOSMO, MYH15, NCAPG2, OR56A4, PDPK1, PINK1, PLPP5, RARG, RBM14, RPS6KC1, SLC30A8, SYK, UBQLN1

Column: NIHMS1554664-supplement-Sup_DataSet_4.xlsx-GO_MS_FB-Unnamed_198
Genes (30): BAIAP2, BECN1, CABP1, CCAR2, CDK9, CKLF, CLTC, CYP3A4, DMAP1, FCHSD2, KAT5, LAMP1, LRRC55, MTF1, N4BP2L2, NSD1, P2RX4, PLPPR1, POSTN, PPIG, PRDM14, RAMP3, RNF138, RSPO3, SEPTIN11, SHH, SUN1, TAGLN3, TRIB1, TUBGCP6

Column: NIHMS1554664-supplement-Sup_DataSet_4.xlsx-GO_MS_FB-Unnamed_199
Genes (30): C8G, CDC42EP1, CEBPA, CSN2, CYP3A7, EGFR, FBXO21, GC, GRB7, HGSNAT, HNRNPD, INPP5E, KCNE2, KCNH8, MIF, NTS, PIM1, PIN1, RDX, RELA, RRS1, SLC51B, SNX33, STOX1, SYK, TTLL8, TWIST1, U2AF1, ZEB1, ZNF292

Column: NIHMS1554664-supplement-Sup_DataSet_4.xlsx-GO_MS_FB-Unnamed_200
Genes (30): ACOX1, ADM, BAIAP2L2, CALR, CAMK2G, CD34, CHTOP, EID1, ESRRG, GABARAPL1, GNAI1, HVCN1, KCNQ3, LACRT, LYN, MDM2, MUC20, NF2, OTX2, PLK3, RAB8B, RET, RIPK1, RPS11, RSPO2, SNCA, SNF8, SPTBN5, SPX, ZCRB1

Column: NIHMS1554664-supplement-Sup_DataSet_4.xlsx-GO_MS_FB-Unnamed_201
Genes (29): ACTR2, AGT, ANKRD1, BBS1, CD19, CELF1, CHP1, CYGB, EPHA2, F2, FBXW8, INO80, ITGB3, KCNJ12, KCNJ2, KLHL36, LMNA, MAP2K5, MYBPC3, MYO10, PTPRJ, RAC2, RET, SCAF11, STK32C, TCF4, TCHP, TMX3, VPS11

Column: NIHMS1554664-supplement-Sup_DataSet_4.xlsx-GO_MS_FB-Unnamed_202
Genes (28): ABHD13, ADM, ANXA7, AURKAIP1, CLEC4D, CMTM5, CPSF4, CTBP2, CYP2J2, FGF19, GRB2, HCLS1, HTR2B, ILK, IQGAP2, ITPKA, KCNK12, KCNS1, KNSTRN, KRT17, PLCH2, RC3H1, RPS8, SNRPF, TBX6, TFDP1, UBQLN4, USP7

Column: NIHMS1554664-supplement-Sup_DataSet_4.xlsx-GO_MS_FB-Unnamed_203
Genes (28): ABI2, ARPP19, BOK, CDK15, CYP4A22, DSC2, DUSP15, FRS2, HOXC4, INSC, ITGB1, KCND2, KLHL3, KPNA2, LIN7C, LMO7, MAPK7, MED16, MTF2, MYO1B, PLCG1, SEPTIN12, SERPINB12, SLC39A5, SLC41A2, U2AF1L4, UBE2N, VPS28

Column: NIHMS1554664-supplement-Sup_DataSet_4.xlsx-GO_MS_FB-Unnamed_204
Genes (28): ACER2, ANAPC13, ANPEP, BIN1, CD28, CGNL1, DAAM2, DCAF6, FOXJ3, KCNH7, LATS2, MAP1LC3B, P2RX4, PAK1, PLCB3, PLPP3, PRKCB, PRKG2, PSMC2, PTTG1IP, RNF38, RUVBL1, SEMA7A, SEMG1, SIAH1, SRSF2, STX3, TMBIM6

Column: NIHMS1554664-supplement-Sup_DataSet_4.xlsx-GO_MS_FB-Unnamed_205
Genes (28): ARIH2, BAIAP2, BMPR1B, BPNT1, CCL21, CENPU, CPN2, DRC4, DRD1, E2F8, EGFR, GREM1, GRIN2C, HNRNPA1L2, HTR1B, KCNK15, NXF1, PRKD1, PRUNE1, PTPRO, RAP1GDS1, RNF144B, RORB, SRC, ST14, STX3, TERF2IP, TMOD2

Column: NIHMS1554664-supplement-Sup_DataSet_4.xlsx-GO_MS_FB-Unnamed_206
Genes (28): ATP8A1, CA4, CCDC40, CDKL2, EDNRA, F2, FAM89B, FBXO25, HEY2, HTT, ITGAV, MAFB, MAGOH, NTRK3, PEX13, PIDD1, PIMREG, PIP5K1A, PLK1, RBM46, RNF121, SLC24A3, SMAD3, SRRM4, STING1, TBX6, TTBK2, UBXN1

Column: NIHMS1554664-supplement-Sup_DataSet_4.xlsx-GO_MS_FB-Unnamed_207
Genes (28): ASPH, CCNT1, DDIT4, DRD1, E2F4, FBXO11, HMGA2, INPP1, KCNK17, KCNMB4, KCNQ5, MAP3K12, MBNL1, MBNL2, MUC16, NEUROD1, NHLH2, RAB8A, RIPK3, S100A7, SEMA4C, SLC40A1, SNTG1, SOD1, SSH2, STX5, TNP2, TRAT1
